Source: Rummagene, which extracts columns of genes from supplementary tables. Genes are given as human symbols even where the study used another organism, and not in the table's order.

Genes (20): ACTG2, ARSJ, CCDC80, CCN1, COL6A3, COL8A1, CRIM1, EMILIN1, FN1, GBE1, HSPG2, LOXL3, LTBP1, MXRA8, NGF, PLOD1, PRPF31, PXDN, SCG2, VCAN
Column: 41392_2022_921_MOESM1_ESM.docx-0-Gene_name
Caption: homolog family member (RHOQ) expression, which are associated with OVM viral replication (Supplementary Fig. **1a–c**)  Supplementary -clean

Paper: PMC8989880
